Paper: PMC12790736 (part 3 of 4)
Source: Rummagene, which extracts columns of genes from supplementary tables. Genes are given as human symbols even where the study used another organism, and not in the table's order.

Column: mmc2.xlsx-13-cMTvsFSM-Gene_ID
Genes (876): DSG2, SLCO2B1, SLITRK6, LRRCC1, SLC15A2, RPRM, ZNF836, TBX4, ZNF345, MS4A6A, GRIK5, SEMA4D, CXCL1, MYCT1, AKR1B10, ZNF483, DOCK2, LRRTM3, TMEM176A, ASTN1, CACNG4, RHOJ, SNCA, H2BC12, HOXB6, PLAAT1, SPNS2, HTR7, ABCG1, S100B, EPB41L4B, LINGO2, INPP5D, SFRP1, ZDHHC11B, CRISPLD1, ST6GALNAC3, ESR1, BMP5, ADCY2, HAAO, GDF6, ROBO2, PI15, RYR2, GJA4, OMD, NMB, ALDH1A3, ANKRD65, BCL11A, PCDHGB6, EPB41, HCK, KIF5C, CAMK4, TMEM26, LIX1, CD93, EDNRB, PPP1R27, ASPA, ADAMTSL3, PIK3R6, GATA2, CYB5R2, CPVL, KCNN2, CCL2, KLF8, LGI2, CLEC3B, PCDH17, KDR, RERG, GABRQ, ADAP2, KIF18A, SLC24A3, CNTN3, BCO2, DCAF12L2, RWDD3, ATAD5, ARHGAP36, CPNE7, MNS1, S100A2, PLEK, FZD10, MARK1, GNG7, CKAP2L, PIK3CG, PDE9A, KCNT2, SCARF1, GATD3, C1orf115, GPR63, SYT17, MPEG1, COL9A3, ZNF391, KCND3, DLK1, CSF1R, FGF4, SLC24A2, DOC2B, CDH18, LOC122539214, THAP9, TMEM145, MICB, GDF15, ADGRL3, FBP2, KL, C3orf70, GPR34, ITGA8, FER1L5, NPAS3, TMEM171, GIMAP8, MAPK4, GRIA4, SCAND3, PRRG3, TSPOAP1, PTPRZ1, COL20A1, GIMAP1, HSPA12B, CASP1, ABCC3, MKX, SPHKAP, TNFRSF11B, MLPH, EMILIN3, CTNNA3, TSHZ2, NLGN4X, PRSS35, NRK, SNAP25, SLC4A1, ZNF493, FLRT3, NAP1L3, LRRC7, DPP6, CACNB4, ELFN1, AMPD1, ADRA2B, ERCC6L, TLR5, HOXB8, CLIC5, C5, PAIP2B, NPR1, DLL4, FCER1G, RSPO3, OTULINL, USP51, RIPOR3, SEMA4A, DOCK3, DIPK1C, SH3BGR, EPHX2, RHOU, SPOCD1, ACOT1, C1QB, CHODL, MERTK, UNC13D, CDH5, UGT3A1, CALCR, GNB3, PPP1R14C, LRRC38, ADAM22, ZNF488, SDK2, LSAMP, IGSF9B, CNTN1, PRIM1, HLA-DRA, ADM2, HCN1, RGS7BP, RAMP2, ZNF385C, TPPP, MAPT, CX3CL1, GPC3, FAAH, ESYT3, KISS1, ZNF813, VAT1L, IGSF10, MGAT4A, ADD2, KIAA0825, CD84, GRIA3, ADRA1B, CD53, RAB3D, SLC6A1, ZNF43, MS4A7, HOXB5, FREM1, MS4A4A, DAB1, TMEM273, PHEX, MAP6, TNFSF9, GALT, DDIAS, CYBB, LGI1, USHBP1, LY6H, VWF, ZNF829, SYCP2, SORCS1, ZNF14, TNN, TRABD2B, SACK1G, MMRN1, SLAIN1, DNAH2, DOK6, NCKAP5, FCGBP, GPLD1, IGF1, MAP10, RADIL, TNMD, ZNF439, NPY1R, ADAMTS17, PCDH12, FGF12, PRPH2, PDGFD, NUP210, SRSF12, SP5, HEY2, SOX6, TNFRSF11A, FRRS1L, SLC5A1, TNXB, RASGEF1B, PPP1R3A, CCN3, FLT1, SORL1, SULT1C4, MSI1, DIPK2B, TACR3, CDKN2B, CNTNAP4, TMEM100, IQANK1, NDNF, ZNF441, SHISA9, IFITM10, PIEZO2, ANOS1, SOX10, DIPK1B, RTN4RL2, USP6, HOXD9, GPRC5C, DDO, IL11, DSCAM, AKR1C3, ATP8B4, ITGA9, HLA-DPA1, NAALAD2, ZNF135, HAS1, GIMAP7, ABO, APBA2, ARK2C, LRRC4B, WNK3, GPRIN3, ANXA3, KIF1A, GJD2, CORO1A, FGF10, MYH14, GCA, LRP1B, ANKRD6, TERT, NCKAP1L, MFNG, HCN2, B4GALT6, CLEC14A, ST6GAL2, ITM2A, IGDCC3, MISP, OSTN, CTSS, CERS4, HES2, ZNF626, NR3C2, CXCR4, CCDC18, TENM1, FGF6, PTPRN2, PCLAF, FBXO41, BMP7, FSIP2, HTR3E, SCN4B, TMEM88, HMMR, SPEF2, ASB15, PIWIL2, NPY, ARHGEF26, NECAB1, SPP1, GSTT2B, P2RY1, MPO, ZFP3, INMT, CDH23, TLL1, SCARA5, COL9A1, UBE2QL1, ASPN, PLN, SEMA3E, PRIMA1, ZNF502, NRROS, MRC1, LHX6, TTC39A, PRKCB, SEMA6D, KIT, CXXC4, BCL6B, GFRA3, CACNA1G, CEACAM16, GUCY1A1, HMGCLL1, ZNF501, HOXC11, FAM178B, CASP10, KCNA6, CNTNAP2, PREX2, GIMAP6, PPP1R16B, ARHGAP20, PHLDA2, COL4A6, NEFM, TC2N, BEND5, ADCY4, BCHE, LONRF2, C1QTNF4, BDKRB2, RGS6, SPARCL1, HBA2, KRT40, ATP1B2, DKK2, CCDC191, SCN7A, WNT11, CCDC146, PTPRC, SCG2, EDA, PRR7, KANK4, ANGPT2, UNC80, NR5A2, FABP4, ASXL3, HBB, RGR, S100A9, TNFRSF1B, NRXN1, CADM3, ROR2, PLXNA4, FAM78B, NTNG2, KCNMB2, RNASE1, RASSF9, ITPRIPL1, SYK, PLCB2, GBP4, PRR32, LILRB5, TCIM, GBX2, PHACTR3, GUCY1A2, PIWIL4, DCLK3, PRTG, PDE3B, SOX17, MYCN, ZNF182, TM4SF18, NOVA2, SDSL, ADGRD1, NCAM2, WNK2, SRGAP3, BCL11B, PODNL1, NUF2, OGN, ZNF525, SLC22A3, ENAM, CNTFR, SLCO4C1, KCNG1, GIMAP4, EDN3, ARHGAP15, LOC102724428, LPL, MADCAM1, LRFN5, KIF26A, ADGRL4, MGAT3, SULT1E1, ZNF100, KIF14, GRID1, TMEM40, MYH11, SLC12A8, ADAMTS8, ENPP5, IQGAP2, FSTL5, ART3, SHROOM4, STEAP4, FGD3, TIE1, PLBD1, BTBD8, CX3CR1, KNDC1, SOSTDC1, VIT, EMCN, FOXD1, ESAM, ZNF793, PCBP3, ENPP6, FBN3, FAM184B, KIF27, PLEKHG1, ROM1, P2RX3, LYVE1, ENTPD2, OXER1, GRIA2, CD4, COL2A1, ADAMTS19, LRATD2, ZNF823, CCNE2, LGR5, SYNDIG1, ZGRF1, GNA14, VIPR2, KBTBD8, CD200, KIF15, PLP1, SCN2B, SHISA3, RET, LRP2BP, CYP27C1, CDKN2A, ACE, SLC24A4, TMEM255A, SLITRK5, PLA2G4A, SH3GL3, CETP, CADM1, ZNF418, FAM111B, MTMR7, LRRC3B, ZNF681, DEF6, CSMD1, CHRM4, GLIS1, PROM1, FOLR2, KCNT1, ESCO2, ELAPOR1, PDE6B, KLHL13, GREB1, IL10RA, ALDH1A2, PPP1R1A, CDH6, METTL18, CSF2RB, BLM, CA10, SLFN13, MASP1, RGS5, TENT5C, ASB18, NLGN1, MCTP1, MARCHF4, SLC16A14, PIK3AP1, CNTN5, ZNF571, DACH1, EXOC3L4, TMEM52, PDK4, HLA-DRB1, FOSL1, SHE, SEMA5B, ABCA9, MEOX1, CYP7B1, MED12L, FZD3, ZNF682, SNCAIP, OIT3, SLC35F1, CXCL2, TAL1, SMIM10L2A, NIPAL1, ZNF536, SLC7A10, HEMGN, GPR37, PIANP, LYPD6B, C1QA, ZNF573, DLGAP5, DMRT2, KRT7, LLGL2, GCNT2, DHRS7C, MB, KANK3, TECRL, KIAA0040, ARHGAP30, GJA5, FAM149A, PDE1C, DUSP29, ELOVL2, GSTM5, HBG2, VSIG4, NELL1, LYZ, ERG, PI16, ALAS2, NOS3, CPNE5, PNMA8B, SPRED3, STAB1, CNTN4, RORC, LRRC3, WDFY4, IL11RA, CCR1, ADH1B, RGMA, AIF1, MBOAT1, SCN11A, ITGAM, TOX, SIK1, DNAH8, PRKAR2B, PRND, CYTH4, ASB12, ELMO1, LCP2, CCDC190, DMBT1, CCDC171, ZNF273, IRF8, ZNF737, SERPINI1, AGTR2, ITPKA, C3AR1, LRCH2, ECRG4, MAGEL2, MYLK3, PDE1A, MPPED2, FGF7, ESRRB, MAP2K6, CALML6, RAPGEF5, ITGB4, ZMAT1, OSGIN1, ZNF879, KRT34, EPHA3, ZNF816, EGFL6, MAB21L1, TMEM132C, HOXB9, CCDC15, NLGN3, BAIAP2L2, ESRRG, ABCG2, MYO1F, LAIR1, MSX2, PNPLA3, ZNF415, HPGD, CEP126, ZNF334, NFATC2, TLL2, ABCA10, HOOK1, SMTNL1, CYSLTR1, ARHGEF15, SLC16A10, GAS2, ARFGEF3, LRRK2, APLNR, DTX1, ITIH5, NOS2, MYO16, NPPA, EFNA1, PAK3, SELENOP, COL10A1, PLK4, ATP2B2, FOXP2, MYOZ3, CTTNBP2, DCHS2, NEBL, CXCL14, MSR1, NICOL1, PABPC4L, ASB4, LVRN, BEGAIN, TRPC6, PEG3, LRRN2, NEK2, NKAIN4, C1QC, ZC3H12B, RNF125, ALX4, LCE3A, NOSTRIN, TTK, HHEX, CHL1, CPAMD8, MYO5C, SMOC2, ANO1, HIF3A, COL6A6, MTARC1, NPL, CISH, FAM184A, XPNPEP2, DSC2, CD14, XK, SV2B, CD40, ADCY5, METTL21C, ICAM2, FGF18, CDHR3, TSPAN18, LCP1, TNFSF10, CCL21, SOX5, RTL1, NXPH2, SLC13A3, CPXM1, GGTA1, ANO5, FOXD3, RELN, THSD7A, C14orf180, SEMA3D, PTN, CHRM3, ADCYAP1R1, LAMC3, PLPPR4, SCT, CD74, SPAG6, ZNF660, CD163L1, TRMT9B, DPT, TMEM176B, ZDHHC15, ABCA6, SHISA6, SKIDA1, EMX2, IGSF1, CHRDL1, FGD5, KERA, NTRK2, LRTM1, CD302, OLFML1, STRIT1, CRABP1, ZNF596, ZNF662, FAT3, MOB3B, GASK1A, DCX, FANCB, GMFG, SMTNL2, ACSS1, STOX2, NOTCH4, ADAMTS3, SLA, SOX7, SOX18, SPTA1, QPCT, HLF, BTNL9, ZNF546, TPD52, SH2D3C, ASB11, HOXC13, AVPR1A, EPB41L4A, NKAIN2, NEK10, GKAP1, TYROBP, PLPPR1, IL33, GPIHBP1, KCNH1, TMEM37, RUNX1T1, CA3, ACADL, ADGRF5, TBC1D10C, IL21R, ST8SIA1, LDB2, GCG, CACNA2D2, F10, PENK, MOCOS

Column: mmc2.xlsx-14-cMBvsFMP-geneID
Genes (557): SLIT3, AJAP1, CCN3, TNN, CD101, KIT, GRID1, PLPPR4, HMGCLL1, PLP1, TMEM132C, CHI3L1, AFF3, CPNE5, EDA, CHST1, TRABD2A, SMIM10L2A, PLEKHG1, MYO16, SPSB4, GPC3, LRRN2, APCDD1, PRDM16, CASKIN1, CPAMD8, RASL12, SPARCL1, PECAM1, SEMA5B, CD93, C7, MYH11, JAKMIP2, ESAM, EMX2, NLRP10, DSC2, KCNMB2, DEF6, KCNJ6, KIF26A, KCNK5, NTN1, WIPF3, DMRT2, MASP1, HLF, AGTR2, GALNT17, ST6GAL2, UCHL3, KCNAB3, SLC24A4, GABRA3, AKR1C3, STUM, BEND5, TMT1B, FAM167A, TRIM58, SCG2, ASB2, TSPAN18, UPP1, HUNK, IL33, PURG, ITGBL1, FGF18, KERA, DIPK1C, CILP2, GPR68, ITPRIPL1, STMN2, LINGO2, SH2D3C, MSI1, DTX1, CDC50B, LGI4, RADIL, ACHE, EFNA2, IGSF10, DBX1, TBX5, SYT14, CXCL14, MYBPC1, NRXN1, KCNA6, KCNH1, RBPMS2, IFITM10, SNCAIP, ENTPD2, NUP210, IGSF1, HAAO, ELMO1, CELSR1, PRG4, BCL11B, SLITRK3, GKAP1, C1QTNF4, MFAP3L, RAMP1, DPF3, ADAM11, CDH23, LDLRAD4, PI16, CDO1, COCH, THSD7A, MGAT3, SLITRK6, GDF10, ALDH1A2, PRSS35, SLC2A5, DOCK8, FOXL1, CNTN1, CCDC88B, KIF1A, NFATC2, SLC22A3, SLCO2B1, PNPLA3, BMP5, CNTN4, NKAIN4, ADAMTS16, DOC2B, RGS4, SDSL, ADCY1, CLMN, CST6, FGD5, GPRC5C, LMX1B, MAP2K6, PDCD1LG2, ZNF536, VIPR2, ECRG4, ST8SIA1, RAMP2, GPRIN3, LRRN1, LBX1, ADGRL3, SOSTDC1, NPR1, SLC7A10, PTCH2, PCDH1, COL20A1, LRRC3B, PTPRZ1, SSTR1, GSTM5, FZD10, NDNF, IGF1, VANGL2, ADCY5, AGAP2, PEG3, CADM2, FXYD6, FGF16, PTPRQ, CRISPLD1, FLRT1, PAK3, RPS10, TCEAL5, ABCC3, TNNC2, AIF1L, GLI1, CDKN2A, ABCG1, NR4A3, MOB3B, LIX1, BEGAIN, FNDC1, DIO3, OMD, MAGEL2, FLT4, SFRP2, AVPR1A, TNFSF9, TLL2, VAT1L, SEMA3G, SRL, TLE2, LINGO1, SOX10, NPY, ASXL3, KDR, REPS2, TMA7, H4C16, TBX4, TMEM171, FGF5, NEK10, RFX8, SPP1, CXCR4, STAB1, LRRC4C, ASTN1, DKK2, EDN1, ERG, DLGAP1, DUSP8, NELL1, FGF12, C1QTNF12, SLC37A1, LRRC4B, TAFA5, PRRG3, DKK1, KNDC1, ZNF835, SCN2B, ACKR3, EDN3, EPHA3, TENM1, SH3GL3, CDKN2B, NRK, CD274, RNASE1, SULT1C4, ADAMTS8, PIANP, PTCHD4, FBN3, P2RY1, APLNR, NPAS1, FAM184A, ASPN, FOXO6, IQSEC3, CYP27C1, WNT2, XPNPEP2, CNTFR, PLA2G4C, LSAMP, HTR7, SULT1E1, ESRRG, CERS1, RGR, ITM2A, LYVE1, CMKLR2, DOK6, EBF4, DPT, FAM149A, ALX4, SH3TC2, BRME1, CACNG4, SEPTIN5, LDB2, ZNF488, ANOS1, ITIH5, SHC2, PABPC4L, TIE1, EMILIN3, CCDC88C, EPHX2, OXER1, KCNJ15, PDGFD, ADGRA1, PKP2, RHOJ, DCX, NPPC, ZDHHC15, ARK2C, NEU4, NTN3, PROM1, TMEM176A, SLC46A3, ST6GALNAC5, NRARP, GLIS1, TMEM26, FRK, PIEZO2, FGF14, COL2A1, SRSF12, SLC16A10, TRIL, ITGA9, PHACTR3, KANK4, ADAMTS17, SLC24A3, SERPINB7, H2AC15, DMBT1, ENPP6, VSTM2L, CACNA2D2, GCK, MMP23B, DIPK1B, FHDC1, DOK5, FERMT1, CHST6, FGF10, SCARF1, XG, KIAA0040, TSPOAP1, PI15, DCHS2, GRIA4, LYPD6B, SHISA3, FMO1, ADAMTS19, CCER2, COL23A1, WSCD2, PCDHB4, ADRA2A, PDE3B, MTUS2, COL28A1, SLC12A8, GABRQ, GARNL3, MEOX1, HOXB7, C11orf96, AFAP1L2, GAP43, SHISA6, DLX3, CACNA1G, RXRG, GREB1, ROS1, ADAMTSL2, ANO1, GALNT8, ANKRD65, RTN4RL2, CDK15, PCDH17, GAS2, TSHZ2, PODN, FREM1, POU4F1, SMOC2, DCAF12L2, NXPH3, SDK2, MRAP2, PRKAR2B, TNMD, CNTNAP2, WNK2, GFRA2, CLEC2B, CA11, SCN7A, CBFA2T3, FMN2, APOD, ADD2, LRFN5, FOSB, NALCN, MPPED2, VWF, BMP7, PCDHB11, TC2N, RASSF2, HSD11B2, ZBTB7C, CA3, LAMC3, RSPO3, GFRA3, TPPP, SEMA4D, PLEKHG4B, CHRDL2, EMID1, TMEM130, SCN3B, CYP7B1, NEURL1, CERS4, TACR3, GUCY1A1, MARCHF4, VDR, KCNQ5, ADAMTS3, C1QTNF3, TRABD2B, DACT2, CADM1, NDRG2, SLITRK5, H2BC11, CNN1, PLXDC1, IGSF9B, OLFML1, ST6GALNAC3, RGMA, KIF21B, STEAP1, HERC5, ELFN1, NYAP1, LGI2, ROR2, HBB, MARK1, ATP1B2, CSGALNACT1, PNMA8B, BACH2, EGFL6, NTN5, SPOCD1, CDH18, CCK, LGR5, RIMS4, PREX2, LHX9, XKR5, DPP6, MDFI, LY6H, PRIMA1, PALD1, MAFB, CECR2, GBP2, ROBO2, WNT11, PPP1R14C, PAX1, MERTK, ASPHD1, RASIP1, DLK1, TNFRSF11B, MYCN, KCNH2, B4GALNT4, CRABP1, RTN4R, CDH5, DSG2, SLC14A1, FER1L6, MICB, HSPA12B, NTRK2, ADGRD1, COL9A1, SORL1, MILR1, OGN, KCNT1, MADCAM1, TMEM176B, CARD6, DPYSL5, CALCR, PAQR5, MYH14, MPP4, SOCS1, FREM2, RYR2, NLGN3, IQGAP2, BEX1, TLL1, TNNI2, DSCAM, SBK1, ITGA8, UNC5D, FPR1, MYO5C, CPNE7, COL6A6, ISLR2, ADGRB1, C2CD4C, PCSK9, RAP1GAP, AREG, CAPN6, GRIK5, CHODL, HOXC13, FAM180A, PLVAP, TMEM144, ADCYAP1R1, SCARA5, NKD2, NXPH2, COL9A3, GSG1L, RHBDL3, ZNF467, DENND2A, SYNDIG1, MAP1LC3C, IL7R, CEBPA, NPAS3, KCNQ2, KCNE5

Column: mmc2.xlsx-15-cMBvsAMP-geneID
Genes (660): RASGEF1C, CENPI, PSENEN, CDH23, KIF5C, DENND2A, CEP15, BRSK2, TPPP, LRRN1, PPP1R14C, CDC6, TRIM63, DMRTA1, SLC37A1, TIE1, RASGEF1B, NUP210, NICOL1, PERM1, CLIC5, GIMAP7, NR4A3, SLC47A1, DGKI, ADCY1, TNFRSF11B, KIRREL3, FGF5, SYT14, MAFA, NPPC, PTK6, LDLRAD4, FRMPD4, SOX18, ITGB4, IGFBPL1, ZAP70, SGK2, AURKB, SLC6A15, CDCA2, RYR2, SHCBP1, KANK3, NUF2, CXXC4, KLF15, SLC10A1, CASS4, WNK2, SLC5A9, TFCP2L1, TPO, HAAO, TNFRSF4, ASPM, ANO1, DDT, DRD4, CHRDL2, MUC3A, TIAM1, ANKS1B, PODNL1, TMOD1, TRIP13, AGAP2, RERG, HOGA1, TACR3, SSTR2, HS6ST3, FZD10, RXRG, NTRK2, NXPH3, ELMO1, DEPDC1, GPR37, MRAP2, EFCC1, ZNF385C, HSPA6, THOC3, CIMIP2A, RHOJ, IGF2BP1, C2CD4B, CMKLR2, HJURP, PTGER2, TCHH, NRG2, NRAP, ACHE, PCDHB4, SBK1, MYLK2, AVPR2, MEOX1, KEL, CA12, CACNA2D2, DKK1, LRATD2, TSPOAP1, PLXDC1, SACK1F, SCN7A, PIMREG, DMBT1, STEAP4, TCAP, ADRA2B, ZFP92, ARHGEF37, CLMN, SRSF12, HS3ST5, SEMA3G, ST8SIA2, ZDHHC15, RASL10A, SPARCL1, DLL4, KLHL33, RAB44, FMN2, PIGB, PLVAP, JAKMIP3, NCAPH, MATN3, UBE2QL1, ALPL, PPM1N, GARNL3, SLC12A8, PGR, CERS4, CCNE1, MCM10, PRKAR2B, POU5F2, GNAO1, GGTA1, RBP5, CD24, DIPK2B, SLC22A3, ASXL3, RBFOX3, ZNF630, ACKR3, CA3, ODAD4, IL10RA, SYT1, SLAIN1, SDK2, INPP5D, PRKCB, NRG1, TRABD2A, APOB, DLX3, UNC13D, XRCC4, KIF14, CBFA2T3, ATP1B2, MGAT4A, ALDH1L1, SCARF1, COL23A1, CDK15, PCDHB11, RNF157, LACTB2, PKMYT1, EXOC3L4, MYBPC1, CDH5, FPR1, STEAP1, SPTB, L3MBTL4, COL4A3, USP6, PHF21B, TTC39A, MYCN, TEX101, OPN3, IL33, CLIC6, UCHL1, MAP7, RPL3L, DUSP8, PROSER2, LINGO1, SYCE1L, PTPRN, PEG3, SACK1D, AFAP1L2, CHST1, TCEAL2, CA11, WNT11, SYT17, LOC105379199, GUCY1A1, TACR2, RBPMS2, RAB3B, SMIM10L2A, F2RL2, SMTNL1, RAMP1, ANO4, CCDC17, DMRT2, ITIH3, CEP55, BOLA3, PNMT, RASGRF2, OXER1, ZSWIM5, TENT5C, EHHADH, RFX8, NPIPB3, ODAD3, COQ8A, OLFML1, DDIAS, ABCA10, FOXO6, RAD51AP1, AKR1B15, EFNA1, EPHX2, ADCY5, TMA7, ASPHD1, IL11, DDN, VEPH1, NTF3, TMEM216, PAX1, TMEM255A, H2AC13, SPMIP4, ACADL, CATSPERG, MYOZ1, PRKCQ, ZMAT1, SLC27A6, THSD7A, MPV17L, NPR3, CPNE7, HCN2, MYBPC2, TPD52, TCF15, NFATC2, ANO2, CDKN2A, DOC2B, ACKR1, SHE, GLB1L2, CXCL14, CMTM7, CFAP53, MYOC, SCN4B, WNT9A, FAM240C, PLEKHG1, EBF4, LEAP2, CENPA, NTN1, NIPAL4, PTPN6, CADM3, TLCD4, HEY2, CECR2, SLC29A2, EEF1E1, IL21R, HTR7, EPB41L4A, ESCO2, PTX3, SLC16A4, CPNE5, TMEM171, TULP2, TRPV6, SEMA4D, EDN3, CYP7B1, NEK2, C1QTNF3, NDC80, TNK1, PRODH, CADM1, MTMR11, PCLAF, FOSB, KIF18A, MYO5C, SLC2A4, CNN1, MMP17, SLC38A5, BTNL9, PTCHD1, UCP3, SLC6A1, ARPC1A, AREG, OPN5, SDSL, GCH1, ANKRD53, LONRF3, SHC2, ARHGAP11A, PFKFB4, FMO2, LYPD6B, CACNA1G, RAB37, NOS3, STMN2, EDA, NDRG2, AVPR1A, TP53TG5, DRP2, FYB1, ST8SIA1, GET4, ANLN, CDCA5, IL15RA, BUB1, ADGRD1, ALDH1A2, GALNT5, NRARP, E2F7, SPOCD1, FLT1, FJX1, TBC1D10C, POC1A, DOCK8, CYP4B1, LINGO3, MAFB, PRIMA1, CDH2, CD93, EMB, CDCA8, ADHFE1, CENPU, CDHR5, UHRF1, PDE1B, SERPINA3, CDCP1, RGS17, TREH, FXYD6, TRDN, BATF2, APLNR, MLLT11, ZBTB7C, GBGT1, BEX2, ABHD17C, APOD, VANGL2, MOB3B, CENPK, UBE2T, CDCA7, PEAK3, CENPW, CHODL, HRH1, PCDH1, KCNK5, MEIS3, HERC5, BNC1, TRIM59, SERPINA5, CADM2, ADCY2, FER1L6, ESRRG, GNG7, NDNF, CFAP92, TBX6, SPRED3, PRDM16, FAM184A, GBP4, KCNA5, SERPINF2, PLEKHH1, SH2D3C, GBP5, ADAMTS17, RORC, C11orf96, PLEKHN1, IGF1, NPAS1, PAQR5, OTUD7A, CDCA3, GPIHBP1, ANKRD65, ITGA8, CX3CL1, VIPR2, KLHL4, GALNT17, ZNF536, MYH14, LRRC3B, ADH1B, MB, MAPK4, DMTN, NPAS3, DSCAML1, SULT1C4, RHOF, RASGRP2, TRPV5, DTD2, FHL5, RASL12, FAM149A, HLF, KIAA0040, NAP1L2, CYP4F11, TTK, ARG2, TOGARAM2, SPTBN4, PLK4, DIAPH3, MYH11, CNR1, FOXM1, MLXIPL, PYDC5, APLN, HTR4, SKA1, DIO3, POU4F1, SCARA5, CAPG, RADIL, NOXA1, STAB1, ADGRF5, RPL39L, CDC25A, POLQ, SGSM1, NOSTRIN, DIPK1B, PSEN2, MARK1, SOCS1, TSHZ2, GIMAP8, DRD1, CPA1, MPIG6B, C2CD4A, DTL, GIMAP4, CCBE1, GKAP1, MARCHF4, RGL3, C1QTNF7, PLPPR3, MAPK8IP2, ZNF620, TP63, P4HA3, PLIN5, SPNS2, ELOVL4, LPL, MERTK, CDC50B, OCIAD2, PKP2, GJA4, CFAP45, SMTNL2, PALD1, MUC20, CHRNE, LGI4, NLRP10, FAAH, MELK, RGMA, GRIK5, KIF18B, CXCR4, C10orf71, MAL, FGD5, MGST1, CA2, NMNAT3, MSI1, STUM, DNAH14, VSTM2L, LBX1, VWF, TMEM150C, ZNF727, ARAP2, CTNND2, CCNA2, SERPINB7, MYO15A, EMID1, CDK1, CPA4, NOMO3, C1orf115, CHL1, CALCR, SKA3, C10orf90, GREB1, KIAA1549L, SLCO4A1, DEGS2, RAD51, BAIAP3, SORL1, SLC7A11, KCNT1, BIRC5, RGS4, GPR4, MYO1G, TNNI2, ZNF385B, KIF4A, SCG2, ADORA2B, PECAM1, QPCT, PDE2A, LDHD, ADAMTS8, SLC16A10, ADAMTSL1, ACTN3, GRIK4, NKD1, MATCAP2, KIF20A, MPP4, ASB2, USP44, PTCH2, AP3B2, CACNA1I, CKAP2L, TC2N, DSCAM, TRPM5, SMIM43, IGF2BP3, SLIT3, AURKA, RET, IGSF9B, RPP40, RND1, EMILIN3, FREM1, MAP2K6, ATPSCKMT, GPRC5C, INSYN2B, TSPAN18, TRIL, SLC24A4, CDC20, UCHL3, TMEM184A, CEP295NL, TMEM273, APCDD1, ALX4, NCAPG, DLK1, CPAMD8, TNFSF9, CCDC88C, PREX2, PBK, TNNC2, PLN, FAM107A, PCDHA10, SMOC2, REPS2, ABCB9, ESAM, KCNJ11, HMMR, TEX30, BTC, BACH2, TLE2, FOXL1, ENPP6, ABLIM2, DLGAP5, GNA14, HAP1, TMEM88, ITIH5

Column: mmc2.xlsx-16-DMTvsTDMT-geneID
Genes (1498): ZNF749, THEM5, THEMIS2, ZC3H8, LRRC3, RDH5, LCNL1, CKS1B, RRAD, UNC93B1, IGSF9, COL19A1, KLHL3, RAB24, PLEKHH1, BACH2, CH25H, CSRNP3, RAVER2, ZNF514, INAFM1, SMPD2, NUDT10, PCDH19, CFAP44, BRSK1, CPXM1, CA3, COL4A5, ESCO2, LRRC4, ERC2, NEFH, TYMP, ZNF700, FHIP1A, SLC35D2, PCYT1B, CPVL, ELOVL4, APCDD1L, MR1, SLC6A15, PRXL2A, LMLN, PIGZ, INAVA, CCDC40, USP27X, RGS14, PRKAA2, ZNF850, OPN3, CTTNBP2, N4BP2, GPER1, SEZ6L2, ABTB3, FASTKD3, TSPAN7, ZBED3, ATRNL1, GSTM1, LRRK1, PID1, PCDH17, DORIP1, ZFP69B, POLQ, CEP128, CYSRT1, FRK, XRCC2, SOHLH2, MYH14, GAP43, PLXNA4, CDH24, FAM135A, STRBP, THAP2, CAVIN3, USP9Y, FOXL1, KCNC3, ZNF267, SEPTIN3, ACP6, DDIAS, RGS5, MYOT, SLC29A3, P2RY6, UNC80, MYOZ3, CDH3, ZNF385D, PDE9A, SMAGP, SCLY, ZNF235, BEND3, MGAT3, LRRC15, ZFP37, KCNT2, ZNF587B, ACKR3, NDC80, TRADD, PLS1, PDE6B, TUSC1, TNFSF9, QPCT, HSD11B2, FNDC10, CARD6, PPP1R13L, NUP210, HES4, ZNF528, OTULINL, TEFM, ZNF224, SPATA2L, CFAP263, PRSS56, FNDC1, HERC5, SLC17A9, ZNF280C, ZNF682, FLRT3, IL17D, HS3ST3A1, E2F5, CRISPLD1, LPXN, MMP19, TRMT10B, ZSCAN2, PCSK6, KLHL4, SYK, ZIC4, FAM20A, TDRP, SIAH1, CLMN, SHANK3, DDN, CRB2, FRAT2, PDIK1L, SLC67A1, ZNF671, NEFL, ASTE1, KLF8, CD37, TTK, MEOX1, ZNF441, MTBP, MMP1, RASL10B, TADA1, CERS4, ZNF669, CRACD, IL15RA, SNX10, MYOZ1, B4GALNT4, PI15, AKAP19, MIX23, TECTA, ITGB8, ZNF713, ZNF354C, LRFN5, ZNF594, SPATA31H1, SPOCK2, CNPY2, ZNF280D, DTNB, POLD4, GALT, MAPK10, CISH, RNF112, MAFA, GLMN, TXNRD2, OAS2, SUSD5, NAALAD2, SH3TC1, COL11A2, ARRDC2, SLC15A3, SLC47A1, ZNF181, POTEF, MYO15B, HR, LNX1, ZNHIT2, VDR, KIF27, TMEM171, SWT1, CDC7, ZNF92, FAM228B, TMEM255B, SEC14L2, PCDHB9, PCLO, CEP72, ADAMTS16, SLC18B1, ZNF730, DPP4, CLGN, RPL36A, TAF5, RCOR2, PODNL1, LPAR4, APOL1, ZNF613, CNTNAP2, SECTM1, SMAD9, TSPOAP1, CHST6, MPPED2, ZNF813, ZNF286A, CCDC150, PTPRQ, HOXA2, MRM1, ASTN1, NCAPG, HCN2, ARFGEF3, ZNF660, COL25A1, ST6GAL2, COL21A1, GREB1, IGDCC3, CACNG4, SMTNL2, SCN1B, PIGA, MIS18BP1, SCAND3, BORCS6, PTGIR, ADAM22, FGFBP3, CELSR3, TRDN, GKAP1, PUS10, TMEM176B, SYTL5, FGFR2, KCNMB4, CTF1, PHLDB3, PARS2, PNPLA7, ZNF808, FGF10, TTC12, MAF, INTS6L, SORL1, QNG1, ARHGEF16, LSM6, EVA1A, TMEFF2, KIF15, ZNF786, ELAVL2, ABCC3, BMPER, MASP2, ABLIM2, ZNF570, FIGNL1, RDH13, ZNF391, ADAMTS8, ADM2, ZNF334, SYNM, ZMAT1, FMN2, SCN4A, MYPOP, TMEM67, ALDH5A1, ANXA3, GATA3, CD83, PRRT1, SAMD14, BAMBI, NPHP1, CFAP68, COMT, EFHD1, CRACR2B, GALNT13, CHN2, NFXL1, RNF227, FAHD2B, IQCK, CEACAM16, CXADR, L1TD1, KCNK6, WDR72, EBP, FREM2, THRSP, B3GALNT1, SHC2, AMOT, EGR3, LRRN3, SNCA, RPL17, MX1, ZNF112, ALS2CL, CEP162, ZNF883, MMP17, COMP, ZNF124, ZNF708, FBXL2, RNF180, FBN3, PECR, BRIP1, SHOX2, SINHCAF, KIF14, CYP51A1, SLC39A8, GPR63, MCM8, XAF1, KANK4, CRISPLD2, CCDC34, GIN1, RNF157, CABYR, NR6A1, WFDC1, ADGRA1, ZGRF1, PRELID2, PCDHGB4, ZNF678, RPS6KA5, PALD1, TLCD4, COL2A1, PRTG, IL21R, PTPN3, NUDT18, IL17RD, IL34, PREX2, PTGDS, AP1G2, CREB3L4, ARHGAP22, ANKRD6, GLDC, VAMP8, ZNF250, SLC7A2, DNAAF10, ZNF527, DKK2, USP43, MED17, SRL, KLF4, KDR, CCDC138, COL26A1, CCDC112, SUSD2, GINS4, HIF3A, GPR37, LY96, PRKCH, CTSV, CENPK, GSTT2B, ADGRV1, HOXA3, YJEFN3, ZNF483, ZNF254, ZNF519, ZNF551, HAND2, LGI1, SUSD4, CHEK2, BCHE, ADRA2A, TRIM4, ZNF114, SPTBN2, B3GALT5, KBTBD8, SLC6A17, LCA5, LIAS, DHRS4, ZNF789, MARCHF4, KLHL13, DMRT2, STMN3, MCHR1, EEF1AKMT2, MSI1, ZBTB8A, FAM161A, ZNF688, PDE2A, ADAMTS20, NRARP, TMPPE, RNF224, B4GALT6, ZFPM1, LRRN1, HFM1, CHST7, ZBED8, ZNF283, TIGD2, RHPN1, PIEZO2, SLC25A53, ICA1L, FAT3, SPMIP4, BBOF1, HSPA2, CPXM2, JAKMIP2, LRTM1, POC5, AKR1C2, CYP2J2, PNMA2, PRKAR2B, IMPDH2, CALB2, PRORP, ZNF611, HDAC8, CCNE1, HOXD8, EBF2, ZNF350, ZNF354A, SPHK1, TNFSF12, DSC2, SNCG, CHAC1, MYOM2, ST6GAL1, ECM2, NLRP2, CPNE8, N4BP2L1, TUBD1, ZNF169, XKR5, PRDM1, KIF26A, TRIM47, ZNF488, IFRD1, SLC6A16, GNAL, TRAIP, PGBD2, CACNG6, BEST1, EFNB3, IL17B, PROSER2, C4orf33, LURAP1L, PLCL1, PLCXD2, ZNF354B, ACTN3, RHOU, BTBD8, FAM50B, NUP35, GRIP1, PRRT3, SLC4A11, ROBO2, NRCAM, ZNF14, ERV3-1, UNC5D, AVPI1, PDE10A, EPHA3, FAM180B, PDZD4, ZNF382, SNAP91, KCNIP3, ZFAND4, PDCD1LG2, PTPRD, SLC25A45, PAQR6, MICU3, CADM2, EXPH5, LOC122539214, NEK2, ARHGEF26, ANKEF1, IL17RB, WBP1, NPAS1, RNF175, FOXO3B, STK26, CRYBG1, SOX5, PARM1, TRAM1L1, PKP1, PROM1, TBX5, SGPP2, CDH4, ANKRD2, NAP1L2, ZNF256, ARAP2, ZNF804A, HASPIN, CWF19L2, ATP8A1, HLA-F, SYDE2, SULT1C4, CHRDL1, ZFP14, GCA, ZNF17, AUH, CCDC171, OSGIN1, ZFP42, NLRP1, CCDC191, SLC16A9, EDN3, SFMBT2, ZNF792, PCDHA4, ZNF239, COQ3, LRRN4CL, TMEM176A, RPS4Y1, SELENOP, TASP1, CA7, ARK2C, IQCC, CAMK2B, SCN3A, GPRC5C, HNF1B, ANKRD36, MARK1, COMTD1, SBK1, TMEM256, TAF1A, TMEM88, BOLA1, HHIPL1, ST8SIA4, NRN1, SALL2, EEF1E1, FGF9, ZNF486, MEX3A, ORC1, WIPF3, ZNF615, MYCN, ST3GAL3, TBC1D32, GREB1L, INHBE, MRGPRF, USP49, HSD3B7, ZNF432, ZNF273, CENPA, TRPV2, DZANK1, ZNF546, GJA5, PAQR8, THSD7A, PACSIN3, SALL4, NLGN4X, NFE2L3, CARD10, MCF2L, ZNF525, FKBP5, RAI2, RASSF7, DUOX1, STEAP1, CD200, ITGA9, LSM12, LIN28A, DNAAF11, NEFM, CHST1, CD274, CDO1, DBF4, ZBTB7C, PEX11A, RANBP17, RGCC, ZNF225, PCLAF, OSGEPL1, PCDHGA12, IGFBP2, FZD3, SORCS1, SLC29A2, RAD51AP1, MERTK, PLPPR4, C5, CCN4, ZNF793, KNL1, PODXL2, ULBP1, PAIP2B, LYNX1, DCX, CCDC18, BEAN1, ZNF606, APBB1IP, TWIST2, SALL1, PPARGC1B, ITGBL1, NR4A1, MATN3, SARDH, THRB, ASIC3, ZIC1, DIPK1B, ITGA8, SH2D3C, RYR3, PKIB, ZIC2, RNFT2, SCAMP5, RINL, SLAIN1, FAM117B, RIMS3, PSMB9, ADSS1, PIGF, TICRR, S100A3, PROCR, ASB2, TERT, CDH7, SCX, PRELP, CHML, SYT1, RPS6KL1, C3orf70, FIBCD1, MBNL3, CEP70, GNG4, RARB, ZNF530, RNF207, RHPN2, NTN1, ZNF341, ZNF415, RBFOX1, ACBD4, EXO1, MARS2, EPCIP, PDE3B, SMIM10L2B, PCDH10, SERPINB8, FBLN7, CBX7, ADAMTS3, ANKRD35, ZNF93, MASP1, PTP4A3, SLC35F2, NSUN6, EGFL7, KRT19, ADAT2, F2RL1, SLX9, COX7A1, SH3RF2, ACVR2B, NKD1, LMOD2, SLC10A7, SLC22A3, PCDHGC4, TCAF2, IFT56, F11R, NKAIN4, IRX2, COL15A1, LIMD2, PRIM1, CDC25C, DUSP26, VCPKMT, SPA17, ZNF552, ARAP3, ZNF839, FHAD1, FOXF1, PCDHGB6, DHX58, SASS6, HLA-G, CRABP1, LIN9, DYNC1I1, DRC8, DNAJC27, CNTNAP3, ZNF232, SLC35G2, COL22A1, PKP2, GOLGA7B, PLSCR4, PLBD1, SLC24A3, ASB4, KATNAL2, MDFI, PPP1R35, PTGFR, MPND, CGN, MAGEL2, CXXC4, ITPRIPL1, TET1, THNSL1, EMB, LGALSL, FANCM, BSN, ZNF416, BHLHE41, ZNF853, EME1, SLF1, ZNF628, ASPM, SPC24, MT1E, GJD2, CMKLR1, NRK, DMKN, ARHGDIB, PAX3, ADCY1, PODN, ZNF180, LRRC7, SOX2, DUS4L, GPC3, ZNF721, RAB7B, CACNA1C, CELA2B, ERBB4, ST6GALNAC3, EYA1, CDKN2C, ARID3B, MPP2, NRXN2, HOOK1, SSC4D, TEDC2, CFAP126, SLITRK5, CASP4, REL, SNAP25, SEMA4D, LSR, LIN7B, C5orf34, VAT1L, PDK4, TNFAIP6, OTOF, GRIK5, MLF1, DNAH14, CHAF1B, ADCY2, VANGL2, MMRN2, TMT1B, ZKSCAN3, IL20RB, CIB2, NT5M, ZNF182, MAP2K6, FANCB, IGSF11, METTL18, KNDC1, PRRT2, LIN28B, CDH6, P4HA3, ZNF484, DUSP23, FGL2, PATJ, GDAP1, NDST4, ZNF30, RAD51, PIN4, KBTBD7, MCTP1, NINJ2, IL27RA, OGDHL, BMP5, CYP27C1, KDM5D, C1orf54, ARHGEF39, ZNF610, ZNF711, SOX11, ZNF736, FSIP2, PIPOX, PPP1R1A, CENPE, CA14, DLGAP5, HMMR, IGSF3, RPS6KA6, ILDR2, NT5C1A, NDUFA9, SLC49A3, SDK1, SRSF12, PLA2G4C, GINS3, ITGB3BP, TENT5B, SLC34A3, IRAK1BP1, SLITRK4, ETNK2, STK33, CADM1, S100A1, PDK3, COPZ2, KRIT1, LRRC49, ACTR3B, PDE3A, PHKG1, FAM180A, CCDC66, ZNF681, HAUS3, DTWD2, EPHA7, AMH, RMI2, PHLDA2, ADGRL3, HSPE1, IGIP, ZNF184, MCM10, SUV39H2, FOLR1, A4GALT, SCN3B, ZNF418, WNK3, SLC1A7, NETO2, ARSI, ZAP70, SLX4IP, HS3ST3B1, IL11, MBOAT1, IFI35, SULT1C2, CALHM2, KIF18A, KLF2, SPEF2, CCDC141, CPEB3, BRCA2, RND2, HRH1, ZNF524, TFEB, VGLL2, POLE2, SLC29A4, P2RX5, TEX9, HMGN5, PCDHGA11, CENPQ, CD74, ZSCAN23, ZSCAN12, TMEM108, ZNF554, ENPP4, FAM227A, RMP24, ZNF892, KCNAB2, ZNF620, FLVCR1, PLEKHD1, DBH, ZNF624, ZBTB12, TIAM2, DPPA4, FLG, ANAPC15, TOR4A, NLGN3, TMEM255A, MYO18B, B3GNT5, PPM1E, DSG2, PCDHB2, ASRGL1, SEMA6D, TPRKB, RFTN2, CPAP, ZNF43, CGNL1, SMIM8, ENTPD1, ZNF816, THAP9, PTGES, MYH7, TNFRSF14, FSD1, POU4F1, PLEKHG1, MICB, CEP290, LRRC2, USP51, DCC, ASXL3, CCDC167, SENP8, MPP7, CDC25A, PRKCQ, LIN7A, PDGFB, FAM131B, CETN3, ACOX2, FAM221A, ZNF85, GMNN, MYF5, PABPC4L, SUPT3H, GATA2, TMC6, RFX3, EFNA4, TXNDC5, ZNF675, ANKRD26, STRA6, RCN3, STRADA, HAPLN3, YPEL1, PLPP6, EGLN1, ZNF10, DRC9, PLEKHF1, RFXAP, DCLRE1A, ZNF567, IQGAP2, EFS, RBPMS2, EMX2, GINS1, MLPH, GVQW3, DENND2C, PASK, L2HGDH, SPOCD1, GCNT2, ITM2A, CCDC9B, HDX, SEMA4G, CADPS2, HOPX, FADD, GDNF, ACYP1, ATF7IP2, CNKSR3, EYA4, LDHD, PFDN5, CCDC169, ZNF33B, PWWP3B, ANKRD36B, ANOS1, PRRX2, ARHGAP27, ELAPOR2, ZNF345, PTGER2, ZNF704, LEF1, CECR2, SHISA9, ZRANB3, ZNF790, HS6ST2, CDKN2A, NUPR1, RAD51B, IGSF22, CCNJL, DEPDC1, CFAP418, FBXL15, PTPRN2, ZBTB26, SLIT1, ZNF559, SHROOM2, RAMAC, GPRASP1, DPY19L2, LRCH2, TNFRSF11B, PIM2, SLC8A3, PHETA2, CALCRL, RCSD1, PAK3, THTPA, DLK1, DIO2, PCDHB10, PPM1H, TMEM178A, TMSB15A, DNA2, MTARC1, POLR3G, RAB36, TPD52, MTERF1, NDUFB8, EPHX2, EFCAB11, F10, EDA, TMEM72, MBLAC2, CLDN5, RAC3, PCDHGB5, SGO1, LGI4, LXN, IGSF9B, ADGRG5, ZNF136, CACNG8, SGO2, ZNF420, ZNF417, USP18, ZNF738, ZNF718, NANOS1, ARMCX5-GPRASP2, ZNF599, PCDH9, FAM184A, VWA1, PCDHB15, ZKSCAN7, ANO5, KLHL14, CPA4, PSMB10, ZNF285, CCDC88C, TSTD1, LSAMP, SARM1, SDK2, POFUT3, KIF21B, NFATC2, WNT2B, TRIM6, ZNF782, MAMDC4, NKAIN1, MIS18A, TCTN2, ANKRD36C, BAIAP3, GGT5, IRAK4, STOX2, FIRRM, CKAP2L, SKIDA1, ZNF701, ARMC2, BMP8A, SRPX2, VAV3, WNT10A, NUF2, SULT4A1, NDST3, IZUMO4, CTSF, ANK3, BHMT2, FZD5, PARPBP, TMEM54, DEPDC1B, FAR2, LCORL, TMEM204, FGD6, CAT, PPARGC1A, RASSF5, TBC1D31, ANKRD18B, CNTRL, ZNF607, RGR, EIF4A1, ZNF230, CBX8, PCDH15, SPSB4, HSPB6, INSYN2A, TRMT10A, C1orf226, KIF5C, CELSR2, P3H2, CLEC2D, XG, KRT18, ZNF845, BEX2, LYPD6, IMMP1L, ZNF501, SPC25, HHIP, SLC45A3, IGSF1, LMO2, PARD6B, MTHFD2L, FMOD, DSCC1, TRIM36, SMOC1, BLM, KRT7, FOXP2, RAB11FIP1, CENPV, MINAR1, RPRM, ZNF585B, ZMYM1, PCBP3, BORA, MYF6, CADM4, PEAR1, SCUBE2, SYT6, EGR2, HOXC9, RASSF9, CFH, LRRC37B, ACBD7, RMI1, TRIM71, C21orf58, LAMB3, MYLK4, COL24A1, CYGB, TOX3, CHRM4, MYH6, RBL1, RASD1, FERMT3, LYN, CLCF1, POLR1H, SYTL4, SSTR1, GABRB3, ZNF77, OSCP1, SPATA7, CDCA2, RTL9, REC8, FOSL1, CARD11, PDZD2, GYG2, ATAD5, TOX2, GBP3, ZNF619, PROCA1, TSPAN11, ENDOG, PCDHA11, ANAPC10, DGKB, CPLANE2, SAXO6, MTMR7, MMP9, LRRC39, CLHC1, CLDN6, GLB1L2, ZNF141, C11orf96, RILP, ADAMTSL5, IL15, SLC25A27, PSENEN, SCLT1, PSTK, SCYL3, ZKSCAN4, MIPOL1, NHEJ1, KLHL23, SH2D6, DHRS4L2, PLK4, TEK, PCDHGA4, SRRM3, ELN, CNTFR, CYP2R1, LYSET, PLXNB3, OCEL1, USP37, PPP1R9A, FSBP, AOC3, LRRCC1, ZNF577, MARCHF1, SCML2, ENTPD8, SRGAP3, RPSA2, MED12L, PLCH1, ANKRD34A, SLC1A1, SH3BGRL2, MFSD6, PLCB2, PCDHA6, EFCAB7, NEIL3, ZDHHC15, TXNDC16, ADAMTS9, AMIGO1, CEP135, LRATD2, SLC16A14, NAAA, SLFN13, NIPSNAP3B, ADAM33, NICOL1, ZNF891, MANSC1, ACSS3, MECOM, RAD54L, LONRF2, RASGRF1, JPH1, LOC122526780, DIRAS1, BEX1, SGIP1, COX6A2, XPA, KIAA1328, SPP1, PCDHB5, ADGRE2, MOB3B, EYA2, NTRK2, CENPH, GPSM3, C14orf93, GALNT17, SFRP2, ERCC6L, ZNF670, CCDC107, BMP7, STC1, WDR17, EN1, LTB4R, FIGNL2, ZNF880, COL4A6, NXPH4, STOX1, AOX1, PTN, HAUS4, TAS1R1, CBX2, ZNF100, ZNF90, CD24, ARHGAP28, HLX, ZFYVE28, ZIK1, TRIM46, SORD, POPDC2, ESYT3, FAM169A, PLAC9, DIRAS3, C3orf80, WDR31, KHDC1, ZNF117, KRT8, ACTG2, CEP152, SLC22A4, C1orf50, ZNF616, SQOR, PCDHA10, ZNF771, HFE, MYRF, CA11, MYBPC1, IKZF2, MATCAP2, DNMT3B, WDR73, SOCS2, ENPEP

Column: mmc3.pdf-4-Unnamed_47
Genes (25): MEF2A, TCF3, TCF12, RB1, ANKRD2, MEF2C, HDAC5, MYOG, BIN1, MYF6, MEF2B, MEF2D, AEBP1, MYOD1, SPDEF, TCF4, KLF5, CSRP3, PAX7, TEAD4, MYF5, CTNNB1, ABL1, WWTR1, SIRT2
